Gene lists read by software from the paper's tables and supplementary files (Rummagene). Names were converted to human gene symbols, whatever the organism studied; row order is not kept.

Genes (20): KIAA1755, GNG11, HCN4, NKX2-5, SLC35F1, GNB4, CPNE8, SYT10, MYH6, CHRM2, FNDC3B, GJA1, CCDC141, B3GNT7, FLRT2, TFPI, ACHE, FADS1, CD46, RFX4
Column: 41598_2021_Article_82117.nxml--Nearest_gene
Caption: Table **1**  Relationship between the HR associated SNPs and total HR in the screening setMYH6GJA1ACHECD46FADS1SLC35F1LINC00477KIAA1755CCDC141SYT10HCN4GNB4FLRT2CHRM2NKX2-5GNG11B3GNT7FNDC3BRFX4CPNE8TFPI

Paper: PMC7844413
